Gene lists read by software from the paper's tables and supplementary files (Rummagene). Names were converted to human gene symbols, whatever the organism studied; row order is not kept.

Genes (240): ATM, PDGFRB, GPC3, SETBP1, ABL1, SUFU, BCL6, PMS1, NFKBIA, CDKN1A, ARID1B, RUNX1, PMS2, PTCH1, ERCC5, MYB, SDHD, STAT3, EZH2, STAT6, JAK2, BRCA2, CUX1, CRLF2, NF2, EWSR1, SDHC, VHL, PIM1, SMAD4, SOX2, ALK, MECOM, REL, FGFR4, CDKN2C, NRAS, CCNE1, PIK3R1, STAG2, MAP2K4, FANCE, CDC73, MAP3K1, KMT2D, PDCD1LG2, FLT4, CDH1, FH, BRCA1, CIITA, TSC1, PRKCI, CEBPA, LMO1, ARID2, FGFR3, ERBB2, NOTCH2, KDM6A, ZRSR2, GATA6, ID3, ZNF217, BUB1B, KRAS, PAX5, BCORL1, SOX9, KIT, MYBL1, IDH1, WT1, ERBB3, B2M, XPO1, BRD4, LMO2, SETD2, BLM, RET, GNAQ, CCND3, CRTC1, ATRX, CDKN2B, BCL2L1, MEN1, PRKN, H3-3A, MITF, TNFAIP3, DNMT3A, DICER1, ERCC2, SDHAF2, ARID1A, MET, AURKB, IGF1R, TERT, TCF3, PRDM1, BCL2, NBN, ARAF, ROS1, RB1, MLH1, FANCD2, FAS, CDKN1C, PTEN, PRF1, PIK3C2B, BCL2L12, TP53, FBXW7, U2AF1, MSH6, PRKAR1A, CDK6, CYLD, CCND2, CBL, SMAD2, SH2B3, ERBB4, HRAS, NFE2L2, RAD21, RAF1, APC, GATA3, FUS, FGFR2, ETV5, GLI2, CDKN2A, SMARCA4, GATA4, NFKBIZ, CARD11, KDR, NOTCH1, ESR1, PRKDC, FANCC, MSH2, FANCG, ASXL1, DDB2, MTOR, IDH2, DIS3, MAP2K1, SRSF2, ETV1, AKT1, ETV4, GNAS, MYC, CRKL, PHOX2B, IKZF1, FANCF, FLCN, TSC2, MAPK1, NKX2-1, SBDS, MDM4, NPM1, XPA, DDR2, FLT1, SDHB, ETV6, ERCC4, SMC3, BRAF, RARA, EP300, XPC, SF3B1, JAK3, CDKN1B, TENT5C, SMARCB1, BRIP1, ERCC3, PDGFRA, EXT2, AR, PTPN11, AKT3, CHEK2, PIK3CA, PALB2, TCF7L2, SUZ12, CD274, CCND1, MDM2, NTRK3, TET2, GLI1, AXL, AKT2, PHF6, CREBBP, MEF2B, FANCA, NTRK2, MYD88, WRN, SMO, SOCS1, FLT3, EXT1, BAP1, CDK4, STK11, GNA11, CD79B, CTNNB1, EGFR, MPL, BMPR1A, BCOR, MYCN, NF1, KMT2A, FGFR1, HNF1A, AURKA, NTRK1, MUTYH, CBLB, MCL1
Column: media-1.xlsx-S2-HUGO_SYMBOL

Genes (501): POLE, TSC2, RARA, PPP2R1A, NRAS, RHOH, CD79B, ERCC5, FUS, MAX, SDHAF2, MSH2, CBLB, KIF1B, EGLN1, SBDS, ESR1, IDH2, PML, CDKN1C, TET1, ELOC, MEF2B, RHBDF2, ABRAXAS1, PRPF40B, PRKDC, PPM1D, ATRX, WWTR1, NUP214, ERBB3, RNF8, PIK3C2B, RSPO3, BRCC3, PSMD13, EXO1, ERBB4, DMC1, SLC25A13, SLITRK6, DIS3, PPARG, CSF1R, FANCA, CRTC1, INSIG1, MET, INSRR, FANCD2, CXCR4, PMS2, RECQL4, SMARCE1, KCNIP1, NEIL2, PRKCZ, SMC3, NOTCH2, TRAF3, ASXL1, PTPN11, DICER1, MAP3K1, XRCC6, PBRM1, PAX5, CDC73, TCF3, CHEK1, SMO, PRKAR1A, NOTCH1, MUS81, MRE11, KAT6B, PHF6, ERCC3, STAG1, SMARCB1, SRSF2, CDK2, PTPN14, KLLN, NPM1, CTLA4, NFKBIZ, NF1, XRCC2, SETBP1, GSTM5, SYK, CRTC2, MPL, CDKN1A, CCND1, BCORL1, LMO1, RUNX1T1, NOTCH3, DIS3L2, SOX9, CIITA, NTRK3, NSD2, DAXX, XRCC1, CDK12, KAT6A, BRIP1, UIMC1, ETV6, FBXW7, BRAF, ARAF, ETV4, AKT1, KMT2A, UROD, CDKN2A, TEX12, FANCI, CD274, BABAM2, CBFB, NPRL3, BCL6, ARHGAP35, IDH1, BCL11B, FGFR4, RBM10, EP300, RHOA, ETV5, GREM1, FLT4, CDH1, XRCC4, SPOP, GATA6, TRIM37, SMAD2, JAK1, BCL2L1, APC, CCND3, HFE, KEAP1, JAZF1, SLX1A, BRCA2, RET, XPO1, YWHAE, HMBS, GNAS, XRCC3, JAK3, TAL2, ALK, TENT5C, BRD3, FH, RBL2, TCF7L2, RIT1, CCND2, FANCB, SMARCA4, NRG1, AXIN2, CHEK2, MTOR, FIP1L1, H3-3A, SUZ12, NPRL2, ROS1, CADM2, GNA11, FKBP9, SLC34A2, RINT1, PHOX2B, IL7R, USP8, NTRK2, NBN, NKX3-1, AR, CREBBP, MITF, PRPF8, DOCK8, FGFR2, TOPBP1, SDHB, SOCS1, USP28, CTNNB1, ZNF217, RAD21, ARID1A, NCOA2, DDB1, ALOX12B, FANCF, TFE3, ZRSR2, KDM6B, AURKB, PTPRD, RB1, EME1, KCNQ1, CEBPA, COL7A1, BAP1, TAL1, SDHC, SF3B1, AURKA, RAF1, MAPK1, MAP2K4, ID4, LIG4, CRLF2, JAK2, DDB2, AKT3, ELANE, WRN, CIC, AKT2, IKZF1, RUNX1, EXT1, DDR2, MAP2K1, RHPN2, POLQ, BMPR1A, RPL26, IGF1R, RICTOR, MEN1, NF2, RAD51, PDGFRB, ERCC4, SLX4, CARD11, ERCC1, H3-3B, ARHGEF12, RAD50, AXL, HABP2, MAP2K2, SH2B3, SRC, CDK5, CYLD, MED12, COP1, GATA2, ZNF708, CDK6, FOXL2, NAB2, MGA, NSD1, PNKP, GALNT12, NEGR1, RNF43, RPTOR, PTCH1, RACK1, WT1, B2M, EPHA3, ERCC6, HOXB13, DKC1, MDM4, SMC1A, BABAM1, NECTIN4, ACVR1, NTHL1, FAAP20, RIF1, TMPRSS2, MECOM, PTEN, PRDM1, FANCE, KRAS, SDHA, FAS, PIM1, PRF1, EXT2, ERBB2, STK11, CUX1, CTCF, MDM2, XPA, PRAME, ID3, ARID1B, TCF7L1, KIT, CDKN2B, SF1, HELQ, SDCCAG8, CDK8, ARID2, SQSTM1, STAT3, EWSR1, CASP8, EGFR, SS18, PTK2, FAN1, ZNRF3, NFKBIA, MLH1, YAP1, IKZF3, KMT2D, BRCA1, PDCD1LG2, MAF, KDM5A, BUB1B, PAXIP1, SMAD4, BARD1, SOS1, FANCL, FANCM, SOX2, FOXA1, BCL2L12, RAD54B, TLR4, PRKN, SERPINA1, FLT1, CDK1, NEIL3, DNMT3A, REL, UBE2T, TDG, ABL1, RHOT1, TSHR, ERG, EED, EPCAM, GLI3, XRCC5, PRKCI, ENG, TOE1, ATM, FGFR1, CCNE1, STAG2, DMD, RAC1, MYC, GATA4, FLCN, MYB, GLI2, CRKL, ATR, GPC3, NFKBIE, H3C2, ABCB11, TNFAIP3, EZH2, RBBP8, NR0B1, HRAS, QKI, CSF3R, POLD1, MTA1, RASA1, LMO2, MYCN, GATA3, PDGFRA, NEIL1, MYCL, FLT3, NT5C2, MYBL1, BLM, FAAP24, H3C3, VHL, KLF4, BCL2, RHEB, KDM6A, SH2D1A, CBL, MYD88, MTAP, CDH4, EPHA5, TERT, RSPO2, TSC1, MLH3, NKX2-1, CD58, CTNNA1, NFE2L2, MBD4, NSD3, PALB2, KLF2, TP53BP1, RAD51C, PDGFB, NTRK1, GEN1, FANCC, MCM8, CBFA2T3, POLB, TMEM127, TP53, IGF2, FGFR3, POLH, TET2, CDK4, GNAQ, PNRC1, WAS, POT1, FAH, BCOR, BRD4, GBA1, ETV1, DCLRE1C, SDHD, CDKN1B, ITK, FANCG, KDR, MSH6, PIK3CA, MUTYH, CDKN2C, GLI1, ERCC2, RAD52, EPHA7, TRAF7, OGG1, SUFU, PMS1, U2AF1, FAT1, NUTM1, VEGFA, TLX3, RPA1, CALR, RELA, XPC, HNF1A, KDM5C, PRSS1, RAD51D, PIK3R1, STAT6, MAFB, SETD2, PTK2B, MCL1, CDK9, DEPDC5, FAAP100
Column: media-1.xlsx-S3-CANONICAL_GENE

Genes (491): COL7A1, EME1, DMD, NKX2-1, RHOT1, KDR, EWSR1, GEN1, RHPN2, VEGFA, GATA2, FOXL2, NT5C2, BCL2L12, NSD3, CSF1R, XRCC1, PRPF8, FLT1, ABL1, POLH, CDK2, U2AF1, DMC1, BCORL1, PRSS1, MYCN, FANCD2, ETV1, AKT1, USP28, MDM2, COP1, IGF2, LMO3, REL, MITF, PSMD13, EXT2, HMBS, PRF1, AXL, NFE2L2, KDM6B, DKC1, ZNRF3, KLLN, NFKBIA, RSPO3, GREM1, MEN1, DDB1, RAD51D, TSHR, IDH2, ACVR1, CHEK1, TCF3, ARID1B, FGFR1, EXO1, BRCA2, PALB2, MAF, TRAF7, SMC3, ARID1A, RET, MLH1, NPRL2, SLX1B, RICTOR, MAP2K1, CARD11, FGFR3, NSD2, ZRSR2, POLB, SMARCB1, H3C3, NECTIN4, TRAF3, SLC34A2, NTRK1, POLE, XPO1, ESR1, ERCC3, SMC1A, NEIL1, NSD1, SLITRK6, FLT3, AKT3, TLX3, UROD, BCL6, STAG2, FANCL, CDH1, APC, KDM6A, RAF1, PHF6, POT1, MTOR, MET, LMO2, MED12, SDHB, XRCC3, ASXL1, NTRK2, EGFR, FANCI, SPOP, SMARCE1, PTPRD, MLH3, ELANE, EPHA5, RHOA, FLCN, CCND1, MRE11, IKZF1, CDKN1A, UBE2T, LMO1, CXCR4, MYCL, RACK1, PNKP, PTPN14, ELOC, NR0B1, MAP2K4, FANCM, TLR4, GNAQ, VHL, DIS3, PRKN, SOCS1, KAT6A, AURKA, DDB2, KLF2, KEAP1, ROS1, SLX1A, XRCC6, GATA6, DIS3L2, CBFA2T3, PRKCZ, NEIL3, EGLN1, PTPN11, ZNF708, PDGFRA, YAP1, JAZF1, EPCAM, ARAF, SYK, ETV6, RNF43, SDHAF2, CCND3, BRD3, BRD4, MYC, CDK1, CDKN2B, SETBP1, SQSTM1, PIK3C2B, TDG, RAD52, PRAME, ENG, PBRM1, POLD1, DNMT3A, PHOX2B, PTEN, STAT6, RPL26, TET1, SF1, SOX9, FLT4, MCL1, PPARG, XRCC2, ARHGEF12, USP8, FANCE, ARID2, PRPF40B, RBL2, MSH6, PML, CREBBP, RAD54B, TAL2, AR, ARHGAP35, CDK9, GLI3, ALOX12B, FANCC, PTK2, TENT5C, MAP3K1, ETV4, TOPBP1, CDK12, MUS81, PDGFRB, RELA, SDHC, CALR, GALNT12, NFKBIZ, ID3, MAFB, CSF3R, RAD51C, RPTOR, FAAP24, CDKN2C, GLI2, MAX, ETV5, CRTC1, MYB, WT1, EXT1, BCL2L1, MBD4, IKZF3, NPRL3, NTRK3, MDM4, RIT1, ITK, EP300, QKI, CCNE1, ERCC5, RBM10, ERCC2, EZH2, BRCC3, FKBP9, JAK2, NFKBIE, CDKN1C, BCOR, GATA3, KLF4, CTNNB1, CTLA4, NKX3-1, SDHD, RHBDF2, BABAM1, ERBB3, BABAM2, FANCG, IL7R, CDKN2A, DEPDC5, GNA11, CRLF2, ERBB2, XPC, ERCC1, INSIG1, TET2, SLX4, PMS2, RHEB, FGFR4, GPC3, FANCB, DCLRE1C, MCM8, CBFB, MYBL1, PRKDC, MSH2, XPA, CD58, PTCH1, ABRAXAS1, FAS, XRCC5, RB1, FAAP20, SUFU, KIT, KMT2D, CYLD, PPM1D, MPL, BLM, ERG, AURKB, RBBP8, TRIM37, NOTCH1, ATR, RARA, PIK3CA, DICER1, TCF7L2, H3C2, NF2, CDK8, H3-3A, NRAS, MEF2B, BARD1, EPHA3, RINT1, RAC1, BUB1B, DOCK8, CTCF, MAPK1, SRC, PAX5, FANCF, HFE, UIMC1, KRAS, RPA1, RASA1, GBA1, MUTYH, KAT6B, POLQ, SH2B3, AXIN2, SMAD4, FAH, GLI1, PAXIP1, BMPR1A, ID4, GSTM5, FH, HNF1A, HRAS, IGF1R, HELQ, EPHA7, CRKL, EED, CIC, NEIL2, CDKN1B, TAL1, CRTC2, CASP8, NBN, FAT1, PIK3R1, CDH4, PNRC1, RSPO2, SRSF2, STK11, SS18, ERBB4, PMS1, GNAS, TP53, MTAP, WAS, LIG4, NRG1, B2M, KIF1B, PDCD1LG2, NOTCH3, MECOM, OGG1, FAN1, TSC1, NOTCH2, CDK6, ALK, NF1, PRKAR1A, PRDM1, ATRX, RECQL4, H3-3B, XRCC4, SLC25A13, RAD21, DDR2, KCNIP1, CDC73, FANCA, ZNF217, BCL11B, TNFAIP3, NPM1, TMPRSS2, FAAP100, SERPINA1, KDM5A, CADM2, SOX2, KCNQ1, STAG1, RAD51, CDK5, CEBPA, TFE3, TERT, CD274, BRAF, SOS1, SBDS, ABCB11, TSC2, PIM1, IDH1, SMAD2, JAK1, BAP1, HABP2, SMO, MTA1, TMEM127, TP53BP1, RUNX1T1, CTNNA1, SF3B1, CDK4, FUS, BRIP1, FGFR2, ATM, DAXX, SH2D1A, SDHA, CBL, CD79B, MAP2K2, TCF7L1, ERCC4, KDM5C, CUX1, FBXW7, SETD2, BRCA1, AKT2, NEGR1, NTHL1, HOXB13, MYD88, RIF1, RAD50, PTK2B, RUNX1, STAT3, CBLB, WRN, PPP2R1A, MGA, KMT2A, SMARCA4, PRKCI, CHEK2, ERCC6, SUZ12, CIITA, BCL2, RHOH, RNF8, GATA4, JAK3, FOXA1, CCND2
Column: media-1.xlsx-S4-GENE

Genes (19): BRCA2, NOTCH1, ESR1, SMAD4, FBXW7, CDH1, MAP2K4, BRCA1, PIK3CA, NF1, ERBB2, ARID1A, ATM, PTEN, MAP3K1, GATA3, AKT1, TP53, RB1
Column: media-1.xlsx-S10-GENE

Genes (68): CTNNB1, MET, MTOR, FGFR4, CCND1, CCNE1, PIK3CA, CDK4, CCND2, RET, AKT1, HRAS, ERBB4, PDGFRB, NTRK1, CHEK2, ERBB2, APC, CREBBP, TP53, RB1, NF1, NOTCH1, PTPN11, TSC2, CDKN2C, STK11, IGF1R, ERBB3, KRAS, ALK, MAPK1, AKT3, EP300, ARAF, KIT, CDKN1B, BRAF, CDK6, ROS1, TSC1, PIK3R1, JAK2, FLT3, AKT2, NOTCH2, FGFR1, RAF1, TCF7L2, NTRK2, MAP2K1, FBXW7, CDKN2B, ABL1, ATM, MDM2, CDKN2A, PDGFRA, NTRK3, FGFR2, FGFR3, MDM4, CBL, NRAS, CCND3, EGFR, CDKN1A, PTEN
Column: media-1.xlsx-S12-gene

Paper: PMC11100693
